Paper: PMC11817814
Source: Rummagene, which extracts columns of genes from supplementary tables. Genes are given as human symbols even where the study used another organism, and not in the table's order.

Column: cells-14-00170.nxml-Table_1-Marker
Genes (8): ALCAM ALDH1A1 CD24 CD44 POU5F1 PROM1 SOX2 STAT3
